Paper: PMC5394691
Gene lists read by software from the paper's tables and supplementary files (Rummagene). Names were converted to human gene symbols, whatever the organism studied; row order is not kept.

Column: srep45125.nxml--Gene
Caption: in the facilitation and mediation of reproductive processes and their associated behaviors for investigation (**Table 3**)  Mean gene expression (normalized counts per million (CPM) +/− standard deviation) for a list of candidate genes known to be important mediators of reproductive biologyFemaleGnRH-IGnRH-I-RLH-RFSH-RARERαERβGnIHVIPVIP-RPRLPRL-RAVPR1AAVPR1BMTMTRPGRCYP19
Genes (10): MTR, AVPR1A, AVPR1B, MCAT, PGR, CYP19A1, VIP, PRL, PTP4A3, AR
